Paper: PMC9426562
Source: Rummagene, which extracts columns of genes from supplementary tables. Genes are given as human symbols even where the study used another organism, and not in the table's order.

Column: mmc5.xlsx-Table_S4-Unnamed_14
Caption: (KIRREL2-NPHS1). Mouse tracks show aggregated MPC single-cell chromatin accessibility. See also Figures S3 and **S4**  Table S4. Evolutionarily conserved program controlled by PTF1A in mouse and human MPCs, related to Figure 4
Genes (115): NEDD4L, PARD3, SLC38A2, KLHL22, STXBP5, NPHS1, PHYHIPL, PDE7A, KCTD16, NR5A2, STARD13, NUDT12, PTF1A, KCNK3, APBA1, FKBP6, ADAMTS9, OTULINL, MSC, DHX15, RHOV, GYPA, FAM76B, SPAG17, AZIN1, DTNA, TBC1D1, SLC4A4, NTM, ZNF608, ENTREP2, SIPA1L3, RBPJ, ZNF704, WWP2, HEYL, ETAA1, ST18, TM4SF1, ZPLD1, MRPS28, TLE4, XBP1, RBMS3, NRXN3, CHRDL2, FRMD6, SH3BP4, LRIG1, COL4A6, INSM1, GALR1, PELI2, NTRK2, ECE1, SOX3, GCNT1, ADGRL1, RAI14, LMO3, SLC9A9, RFPL4B, KIRREL2, TRIO, PARVA, ETV6, CPA1, RGS3, SEMA3C, HEY1, AKAP7, MSRA, SLC44A3, CPA2, RASSF3, JAG1, SPATA13, KCNH8, HS6ST1, BARHL2, PCDH7, INSR, POLR3B, AKAP13, ST6GALNAC5, SOX9, SLIT3, CCKAR, CLXN, NEBL, IFFO2, TYRP1, PLCB1, SEMA3E, ARHGAP42, ADAMTSL1, RIMKLB, FAT1, ACVR2A, CTNNA2, MAP2K5, GALNT2, FREM2, KIAA1217, ADAM30, GNA12, LRMDA, FGGY, PLIN2, CDKAL1, BARX2, SLC20A2, NBAS, ZNF536, DLGAP2

Column: mmc3.xlsx-Table_S2-Unnamed_5
Caption: at q = 0.05, of which 94% were distal enhancers (Figures 4A and S3C–S3F; **Table S2**)  Table S2. Differentially enriched H3K27ac regions in mutant MPCs, related to Figure 4H3K27ac changes in PTF1AenhΔ/enhΔ stage-4 MPCs. Significance was established at adjusted q = 0.05
Genes (852): MAP1B, SHISA3, MAP10, SPDL1, TENT2, ZNF608, CSMD3, UNC5D, GRB2, RHBDL3, MTM1, STXBP5, ATRN, TFDP3, FRMD7, FOXN3, SLITRK5, CDH11, ZNF770, VRK2, IGFBP5, PRAM1, N4BP3, AHR, WWC1, MAP2K5, COL4A6, SLC26A3, PKHD1, GINS2, CIROZ, KCNK5, ZNF536, IL17D, CLMN, UNC13B, JAM2, ITPRID2, NTN1, SLC14A2, ARHGEF10L, OTULINL, ASPHD2, AKT1, NFAT5, SLC7A11, BUD13, HES3, PPARGC1A, MEGF8, DCX, APC2, SLC44A3, ZPLD1, GNA12, MTRF1, ITPK1, RGS8, MRTFB, COL28A1, CAMK2G, AK5, IL1A, NPY, DNAH1, TREH, CEP41, NECAB1, RRP15, VXN, GATM, PRSS16, VSTM2L, NELL1, COLGALT2, SYN3, ELAVL2, NAA30, ZNF341, TTC7B, SYNDIG1, EBF2, PRR5L, PALMD, RFPL4B, LFNG, HDAC4, KIAA1217, SPATS1, SLC9A9, FARSB, BRD7, STS, ACVR2A, SPRED2, PROX1, MMRN2, F3, RPS6KA2, ARL5B, QKI, SV2B, SLX9, HS6ST2, DYNLRB2, RFTN2, RNF130, OSBPL11, EZR, MARCHF10, RAB33B, ANK2, SLIT3, MAS1, DCPS, SPINK1, LMBR1, SRXN1, TNS3, LRRC61, ZNF397, LRSAM1, FMO4, RGMA, BAALC, SERTM2, IGSF9B, SOX3, SORCS1, VASH1, PCDH7, PRKCQ, CEP164, EBF1, CDON, CELF2, WNT3, GBE1, FREM1, PAPPA2, CDH23, RIN2, PRKACG, TMEM135, PCSK5, APC, TLN2, SLC35F4, TBC1D1, PIK3C2B, SH2D6, DMRTA2, TMEM94, KCTD16, PTCH1, CPA2, SUSD1, NEURL1B, OSBPL2, ONECUT1, RPUSD3, COPS8, CASZ1, BANF2, CHD2, HS3ST3B1, SORL1, FAM89A, BOC, ADRA2A, RARB, RASA3, APLNR, TBC1D19, POLR3B, FAM20B, MRAS, SDSL, COMTD1, ITGB8, PLCH2, HEY1, PCDHGC5, VRK1, AKAP13, XYLT1, ADA, PADI4, TCN1, ELL2, ZFHX3, MSTO1, ZACN, CTNNA2, CERCAM, LRTM1, CTDP1, HMHB1, CDC7, DEPDC5, CENPF, CCDC196, HYCC1, CDKAL1, ST18, AUTS2, PAK3, ALDH3B1, FAM162A, NFASC, KIF21B, CECR2, SRGAP3, DMRT2, IL20RB, SIPA1L3, SLC4A4, INSM1, ECT2L, PCDH8, RHOU, CAT, KIRREL2, SH2D4A, SH2B2, MKX, NDNF, GOLGA5, CD247, REEP3, GLI3, RASSF3, RND3, ETAA1, CREB5, CNTFR, MYADM, TP53RK, FICD, KSR1, NAV3, LHFPL7, GALR1, SARAF, ATP6V1H, DEFB112, POU3F2, SLC27A3, FAM170A, IGFBP3, PLXNA2, PARD3B, USP47, SLC1A3, CDH2, HABP2, RBFOX1, RIMKLB, ALG10B, NTM, ZBTB21, PODXL, TMEM131L, CHST15, E2F6, TOX2, TNS4, RGS20, CRP, SHISAL1, KLF13, IYD, WNT7B, TMEM242, KCNC1, SMIM18, RBM12B, NRP2, EFNB2, SOX9, TUNAR, RPL37A, MEDAG, FN1, KLHL25, PTPN3, KCNH7, TWIST1, FAM76B, MAD2L1, POFUT3, DHX15, UGT1A1, CRABP2, NR2F1, SATB1, RNF175, RAMAC, EEF2KMT, CNGA3, CSF3R, FAM114A2, NPHS1, ST3GAL1, PMM2, WNT7A, XPNPEP1, DLG3, ETV3, C3orf80, NGB, AGTPBP1, KLHDC8A, H1-4, ADGRL1, FGGY, CDH19, TRIO, UBAC1, CUBN, UTRN, SEMA3E, LHPP, MYCN, MSI2, CDH4, PARVA, KLHL14, SCML4, PTPRZ1, CNTN4, SEMA6A, CCDC167, FAM124A, ABCC4, DNAH2, CRACR2A, ZNF630, HHLA2, GRM2, PLCB2, FSIP1, PARD3, RBPJ, ZIC2, SLCO2B1, GALNT7, DNAJB6, PLIN2, N4BP1, MPP7, CRYBA1, TPRA1, LRRC20, LMO3, SLC2A14, ADD2, POU3F4, KCNQ2, C16orf82, CYP26C1, ARHGAP12, GBX2, SMYD2, CTXN3, CDC42EP2, CHRDL2, PPP2R3A, PRDM9, RIOX2, PLCB1, SLC5A8, KIAA1614, SOX1, TSPAN5, BTBD9, CCNG2, DIXDC1, ETFBKMT, ZNF831, MRO, FAM117A, XBP1, ADGRL2, ENPP2, TRIM50, GAS1, HP, ADGRF3, CLEC19A, ZEB2, RXRA, SH3BP4, RASGRF2, NMNAT2, ALPP, ZNF507, CD40, CDK6, WNT5B, TUBA1C, TOX3, TRIM42, TLL2, SLC15A3, CDCA7, KCNK3, HEYL, AKAP7, FAM110B, DNAJB12, SFMBT2, HS6ST1, SEMA5B, TMEFF2, EIF3M, FBLN5, CA8, PJA1, PTPRC, RFPL2, ATOH1, PRKCD, OMA1, SPG7, SALL1, SHISA6, PLXDC2, TSPAN18, KCNMA1, OR13F1, IGDCC4, DBX1, TENM2, METTL15, BTBD17, ADGRG6, RBMS3, STK38L, DTNA, TNFAIP3, FOXB1, ASTN1, RRAGC, MRC2, TLE4, MGMT, PDE3A, JCAD, SERPINA3, SEMA6D, GYPC, MEAK7, EN2, TMC1, PIK3CA, STPG2, TM4SF1, SEZ6L, WWP2, PHYHIPL, EDNRB, HACE1, SHANK2, NAV2, PLEKHG7, SPSB4, BACH1, PDE3B, NFIA, CSRP3, SREK1, CD86, ANKRD6, NUDT12, ETNK1, FTO, NPVF, TKTL1, IRX1, CERS6, EVA1A, IRAK1BP1, UNC5A, NBAS, AXDND1, PEPD, FAM167A, MAST4, DBX2, CDH10, IL10, ITSN2, MAPK11, KRABD4, UBIAD1, CEBPB, SPATA13, PREX1, LRMDA, POU3F3, NDRG1, CXCR4, AOPEP, MUSTN1, IRX2, NXN, RGS3, KCTD1, DOCK5, CCNK, FBXO25, ESRRB, CCKAR, ZIC3, RFX4, KL, WIPI1, TSPAN8, GIT2, PDE4B, NEUROG1, DAB1, WWC2, SLC22A23, ASCL1, GCA, TYRP1, CORO2B, RCL1, SCUBE1, ID4, MYH15, RPL17, DENND2A, EHHADH, SPATA31C2, PRSS48, MRPS28, SMARCA2, PAX7, LHFPL6, FRRS1, GLRA1, MTCL1, DEPDC1, PDE7A, ETV6, SLC16A12, GYPA, ASB18, SEC22C, STIM2, STARD13, ATP2B4, PRAG1, EEF1E1, GSX1, MTUS1, SYT2, MSTN, ITGB1, ADAM30, ZNF281, ATXN1, KCNT2, LEFTY2, DDX18, ECE1, DPH5, GALNT2, RASGEF1B, NELL2, FZD7, BICC1, SMAD4, SMIM21, RAPGEF4, ETF1, ABCA13, FBXW4, ST8SIA1, RAPGEF5, ACKR3, C4orf33, SLC12A8, APOBEC3B, MPV17L, CES5A, SPANXN3, ARHGAP42, SNRPC, SALL3, ZBTB16, SLC8A3, FBXW7, ADAMTSL1, TMPRSS15, PBX1, EGLN3, ANOS1, RTL9, CRYAA, NTRK2, RFLNA, GARNL3, ZIC4, RAB4A, MSC, KARS1, FOXK1, RNF217, SIAH2, MAPKAPK2, GLI2, EFHB, PTPRS, INSR, HOXB3, ROBO3, NCKAP5, NFKB1, CDCA7L, RHOV, CGN, OGDH, IRX3, PSMG4, PIGM, ADAR, HHAT, CAMTA1, LRRN3, IRAG1, NDN, LMX1B, VCAN, ARTN, FKBP6, NDUFV2, GPAM, FRMD6, ADAMTS9, EPHB3, LIPG, ADRA1A, KLHL22, SIL1, NUF2, WNT3A, CPLANE2, CDH8, GPR12, ATP8B2, DISP3, ZNF704, EPHA3, PLEKHG1, DGAT2L6, RAI14, ADGRD1, EFCAB11, LMOD2, C10orf90, GSX2, MYEOV, FSD1L, SPAG17, FREM2, FAM133B, SASH1, INSC, TMEM132B, CLEC3A, SLC20A2, ARL4A, CFAP20DC, EVA1C, JADE1, ACOT7, FGFR2, RND2, SHC3, APBA1, LYPLAL1, MID1, PDE1B, MCTP2, GRM5, BEND5, RMP64, ZIC5, MTR, GPR19, DLK1, PELI2, NRCAM, CHST1, SH2D1A, C1orf21, UBE3C, ZIC1, PARP11, PRICKLE1, PRDM13, ATP2C2, JAG1, SFRP2, GFRA2, CCDC42, LRIG1, DOK5, SPP2, AGPAT4, GSDMC, PAX6, ADAMTS16, NR5A2, BARX2, RANBP3L, DPYSL5, HACL1, LRP8, UBTD2, MEIS3, PLD5, CLXN, ADAMTS17, ARID3B, FANCC, PTX3, EMC8, DCLK3, SEMA3C, CACHD1, MSRA, KCNH8, CPA1, PARP16, EIF1B, PRDM8, THAP12, TPPP, PLEKHA5, PCSK1, PRKAG2, GATB, IL1RAPL1, VANGL2, PLXNC1, KCNU1, MAL, ATP6V1C1, SCUBE2, SDK2, GXYLT1, NR2F2, FZD2, CD2, ZNF462, EVX1, C12orf42, MAPRE2, SAMD9, NOVA1, SIPA1L2, DPP6, TMEM114, SLC35H1, TRIP13, CCSER2, PTBP2, HPCAL1, IRX4, SHROOM3, ATOH8, BCL11B, AZIN1, IFFO2, WNT5A, PTF1A, MGAT5B, TMEM186, ALG14, CHRNA6, C6orf118, YTHDC2, NEDD4L, HTATIP2, KIF6, TSN, PGBD5, BARHL2, PRMT8, HIPK2, HS3ST3A1, NFIB, CNTN3, ENTREP2, FAT1, TNP1, MAF, ZNF395, CELSR2, TAF3, BOD1, RIMBP2, ZFP36L1, MOCS3, LRP2, TCF7L2, SOX2, BTC, NRXN3, NEBL, ADAM19, MSANTD1, TENT5C, PDE7B, DLGAP2, MANBA, GCNT1, GPM6B, TMBIM1, RFPL3, ST6GALNAC5, SLC38A2, INTU, TUSC1, PGM1, ELAC2, RASEF, IRX6, HOXB1, DRAXIN, AXIN2, ZSWIM6, TTYH3, CACNA1A, MRPS23, SLC2A1, FH, FOXF1, PHF3, EPB41L4B, MAOA, CPA4, PDE1A, NHLH1, OLFM4, LRIG2, NIPAL3
